Gene lists read by software from the paper's tables and supplementary files (Rummagene). Names were converted to human gene symbols, whatever the organism studied; row order is not kept.

Genes (20): SERPINF2, KIF23, CDC6, NCAPG, CDCA5, RAD51, AURKA, MCM5, PTTG1, RACGAP1, RFC4, GINS2, ASPM, RAD51AP1, PRC1, MCM2, MELK, PCLAF, CDKN3, NCAPH
Column: APJCP-26-249.nxml-Table_2-Gene_symbol

Genes (15): KIF23, ASPM, PTTG1, RAD51AP1, CDC6, AURKA, CDCA5, MCM5, RACGAP1, MELK, NCAPH, SERPINF2, PCLAF, RFC4, NCAPG
Column: APJCP-26-249.nxml-Table_5-Gene_symbol

Genes (5): RAD51AP1, RACGAP1, CDCA5, PTTG1, CDC6
Column: APJCP-26-249.nxml-Table_6-Gene_Name

Genes (142): ADIRF, VIPR1, KMO, ADGRG7, ASPDH, CYP4V2, LYVE1, SHBG, STARD5, FTCD, TRPM8, GNAO1, SLC7A2, CRHBP, ALPL, RNF125, RAD51, PLVAP, RFC4, IGFBP3, OIT3, ACADS, OGDHL, CSRNP1, PEMT, CFHR3, ASS1, TTC36, TDO2, GCDH, UGP2, PZP, NR1I2, DPT, BGN, ILF2, CNDP1, CLEC1B, ESR1, STAB2, MASP1, CXCL12, KCNN2, FCN2, IDO2, CKAP2L, CHST4, CYP26A1, TCIM, DBH, LPA, DCN, S100A10, PEX11G, CPEB3, CDCA5, MBL2, CCN1, SSR2, PCLAF, BBOX1, PTH1R, MARCO, RETREG1, C1QTNF1, AGL, GBA3, STEAP3, SERPINF2, CYP4F12, ALDH2, ZGPAT, H2AZ1, MT1E, NDRG2, ATOH8, CTH, LCAT, SQLE, PRODH2, AKR1D1, ASPM, ACSM5, SACK1D, F11, PROZ, ARHGAP10, SLC25A47, AKR1C3, PRC1, NCAPG, ZFP36, EPB41L4B, SERPINA4, SOCS2, RCL1, CDHR2, SRD5A2, AURKA, PNPLA7, SULT1A1, DCXR, ECM1, MCM2, GLYAT, GADD45B, PLAAT3, ANGPTL6, ALDH8A1, CAP2, AGXT2, CLTRN, CYP39A1, KBTBD11, CDKN3, GABARAPL1, FAM13A, PPARGC1A, CLEC4G, ASGR2, ENO3, FGA, ACSL1, ANXA10, C1RL, ESM1, TK1, ASPG, MELK, SLC27A5, HAO2, KDM8, PAMR1, ST3GAL6, ACSM3, SORL1, ALDH6A1, GSTZ1, RACGAP1, RCAN1, PTTG1, CD14
Column: APJCP-26-249-s001.xlsx-common-143_common_elements_in_GSE57957_GSE76427_and_GSE84402

Paper: PMC12082428
